Source: Rummagene, which extracts columns of genes from supplementary tables. Genes are given as human symbols even where the study used another organism, and not in the table's order.

Genes (10): IGFBP1 FOSL2 HOXA10 GAPDH HBP1 PGR PRL FKBP4 FOXO1 FKBP5
Column: 42003_2026_9567_MOESM4_ESM.xls-Sequence_of_oligonucleotide-Unnamed_1

Paper: PMC12921247
